Source: Rummagene, which extracts columns of genes from supplementary tables. Genes are given as human symbols even where the study used another organism, and not in the table's order.

Genes (6): C2 C3 C4A C5 C6 C7
Column: animals-11-00351.nxml--Cluster
Caption: The V-tests results (**Table 5**)  Most significant variables characterising each housing management clustersC1C2C3C4C5C6C7

Paper: PMC7912190
